Paper: PMC6085544
Gene lists read by software from the paper's tables and supplementary files (Rummagene). Names were converted to human gene symbols, whatever the organism studied; row order is not kept.

Column: mmc10.xlsx-Differentially_Expressed-Gene_name
Caption: Supplementary Table 3Metabolic network analysis. Expression data gained from a 24 h microarray analysis of SW480 and SW620 cells was mapped to a reconstruction of human metabolism
Genes (83): AASS ABCC2 ACSL1 ACSL5 ACSS1 ACSS2 ADK AGA AGMAT AGPAT5 AKR1C1 AKR1C4 ALDH1A3 ALOX12B AMPD3 CA9 CDA CDS1 CHST11 CKMT2 CRAT CSGALNACT2 CYBRD1 CYP2B6 CYP51A1 DGKA DHODH DPEP1 DPYSL3 FOLR1 FUCA1 GALNT5 GALNT6 GCSH GDA GMDS GPT2 GPX2 HAS2 HCST HGD HKDC1 HSD11B2 IDS IPMK ITPKA LIPC LIPG LRP2 MAOB MGAT4A MGAT5 MGST1 NMNAT2 NNT NT5C3A NT5E PDE3B PLCB1 PLCB4 PLCH1 PLOD2 PLPP3 RBP1 RDH10 SETD7 SLC12A7 SLC13A3 SLC16A2 SLC20A1 SLC22A3 SLC22A4 SLC2A3 SLC38A3 SLC4A7 SLC5A3 SLC7A11 SLC7A2 SLC7A7 SLC7A8 SLCO1B3 UGCG UROC1
